Paper: PMC8385418
Source: Rummagene, which extracts columns of genes from supplementary tables. Genes are given as human symbols even where the study used another organism, and not in the table's order.

Column: mmc2.xlsx-DNet-Genes-Gene
Genes (567): RPL35A TAF5L LMNB1 PABPC1 ZC3HAV1 TCP1 CTTN USP34 SAP130 GTF3C3 MYO1C RPL12 G3BP2 FTSJ3 TUBB SMARCC1 CSE1L USP36 PDIA3 SNRNP200 UBAP2L ARID1A BCLAF1 MOV10 UBE2I RPS18 GNAI2 HSPA8 SNRNP70 CSDE1 SSB API5 ZMYND8 ABCF2 ZNF207 RPS5 HSPB1 FUS RPS6 RPL18 DIDO1 SON NUP153 ZNF638 SRRM2 H4C11 SLC25A6 DDX17 DDX10 H1-4 TOX4 MPHOSPH8 SUPT6H MKI67 H2BC3 CEBPB MAGED2 DPM1 PRPF40A RPL10A SPEN YWHAZ SENP3 UTP20 RPL27A SACK1H MYO1B HMGB2 MED8 PLEC LIMA1 MTDH MAD1L1 DNAJC7 MTHFD1L SMARCA4 U2AF1 H2AC20 RPS8 DBN1 OGT RPLP2 RPS25 PTPN1 H2BC13 ZC3H11A SNW1 HNRNPC H1-10 RPS4X SLC4A1AP HADHA MACROH2A1 ZNF318 STMN1 PSMA3 COPA SAE1 TFAM SLU7 ZNF384 DDX3X PPP1CB HSPA4 EWSR1 HSP90AB1 DDX21 RPL13A BPTF CHD8 ILF3 PDHA1 MARK3 RPL23A SRCAP RPL7L1 PSPC1 PTBP1 TPR SRPK2 RBBP5 SF3B3 RTRAF RPS9 TCERG1 H2AZ2 RBM10 HNRNPD ZFC3H1 ANXA5 NAP1L1 SLC25A4 EEF1G CTR9 SEC22B NOP58 UTP14A MDN1 EEF1A1 PCBP1 RPL19 EIF2S3 H2AC11 NCAPD2 RRP15 ZNF326 HP1BP3 EIF5B GAPDH PHIP NIP7 RPL7 HSP90AA1 PCBP2 RPL3 SRRT RNF40 CHTF18 FLNB BAP1 ATAD3A LDHA H2AC1 PPIB CDC23 NSD1 ACTN1 MED14 CACYBP RPL24 ADAR ACOT9 DDX50 RPL5 FOSL2 PSMB5 KRT18 PSMD1 NFIA FKBP4 EBNA1BP2 PRPF8 EFTUD2 HCFC1 STT3B PRPF3 ELAVL1 ZNF451 EP300 PTDSS1 ACOT7 LIMCH1 ZC3H18 SUB1 RSF1 RPN1 SMARCA5 CFL1 ALYREF MCM10 FLNA RNPS1 TPX2 P4HB DDX54 EPB41L2 H3-3A NACA RPS14 VDAC3 CEBPZ LUC7L2 RPL17 SUPT5H BAG2 H1-3 CAPZB ATXN10 DNAJA3 WDR82 PPHLN1 ILF2 LUZP1 RPL29 ARIH2 HTATSF1 RBM27 NOP56 DDX39B POLR1A SF3B1 RPS20 HNRNPUL1 EIF3C PSIP1 RPS7 SYNCRIP KHSRP ACTN4 SNRPD1 CCT8 RPL34 DDX42 SRRM1 HNRNPK NOL11 ZMYM4 CHERP ABCF1 KHDRBS1 H3C1 SRSF1 BAZ1A PRP4K PELP1 SRSF7 FBL SUMO2 EIF2S2 TCOF1 ITPR3 FXR1 WDR36 PRPF6 H2AC18 PEX1 ZFR TCF20 AFF4 RPS27A HNRNPCL1 MATR3 NAT10 WDR43 NAA50 BCL7C EPPK1 SYMPK DAZAP1 SMARCA1 ATP1A2 LDHB FUBP3 MYBL2 RPS24 ANXA6 TCEA1 BAZ1B MTHFD1 TERF2 PLS3 H1-1 GATAD2B H2AC7 HNRNPU RPL6 UTP3 GTF2I TMPO HNRNPAB RBM33 RPL13 ADD1 THRAP3 MORC3 SGO2 DKC1 NFIB YLPM1 RREB1 UBA1 LBR WDR33 ACIN1 GTF3C1 NUP188 RSL1D1 CENPF RACK1 RPS11 MYH9 NUDT21 LMNA PNN HNRNPH1 SAFB2 KNL1 SF3B2 TBC1D4 MYH10 HSD17B4 OXSR1 SCML2 ZNF592 RPL8 STAG2 NIFK RPRD2 HNRNPR STAG1 YEATS2 IFI16 SAFB AP2M1 KMT2D PSMC3 EIF4A1 SIN3A POM121C PPP1CA CAPRIN1 RBM12B AHNAK PABPC4 RPL11 EPRS1 KIF2C POGZ PPP1R10 HSPA9 RPS23 FHL1 PPM1G GNAI3 MPRIP PSMB3 H2BC1 HNRNPA3 RBBP7 GTF2F1 IK YBX1 WIZ PHAX DNAJA1 CPSF6 RBM26 LEO1 MED1 ANLN NCOR2 TRA2B RAN SF3A1 MAPK14 GTF3C4 CSTF2 PKM PSMD4 HSPD1 RPL7A HNRNPF MAP4 PHF3 CBX3 EP400 HSP90B1 ATP2A2 UBTF RPL18A PPAN SPTAN1 ZNF598 EIF3D CCAR1 SLC2A1 EIF3CL KPNA4 KIF4A CHD4 NOC2L PHB2 THOC2 RPL23 PSMD13 ADNP NUP93 PRPF31 RALY NUP160 RPS15A RBM14 RPL31 HSPA2 ZBTB10 DYNC1LI1 RAI14 MECP2 RPL27 ARK2N YBX2 ANAPC1 RPS2 NASP RPS13 HSPA5 UBC NUCLEOLIN USP48 TOP1 PRDX1 RBMX ANXA2 ZRANB2 DDX24 NUP210 EEF2 EPB41L3 RBM15 RBMXL1 RPL32 LMNB2 NSUN2 YARS1 MYBBP1A TAF15 EDC4 RBBP6 POLR2A IQGAP1 PSMD11 HNRNPA1 RPS17 H1-0 FAF2 IGF2BP1 SET MSN ANAPC2 RPL26 UTP15 RPS27 RPL36 H2BC26 RPL10 H2BC11 RPS10 EHMT1 DDX23 LRWD1 POLR2E HNRNPM H1-2 H2AZ1 PRR12 PHF6 CANX NOL6 PSMC6 RRBP1 IMPDH2 PPIG CALM1 CLINT1 ASH2L HNRNPA2B1 RBBP4 TOP2A ZC3H4 BAZ2A PPIA AHCTF1 H2BC12 IGF2BP2 H4C16 RCC2 EEF1A2 KIF23 RPL15 RPL9 RANGAP1 AASDHPPT SLC16A1 RRM1 DDX20 TRA2A WAC CBX5 NOLC1 HDAC1 SPTBN1 PARN POLDIP3 XPO1 FOXK2 NOL8 DDX18 NOP2 LCOR RAB3GAP2 ATP1A1 NUP107 SMARCC2 SEC13 WAPL SUZ12 GTF3C2 SND1 USP39 SRSF2 TLN1 H2AJ RPL14 HDGFL2 BRD4 NFIC SART1 DNMT1 RPS16 DDX3Y NUMA1 CCT6A RPL21 TKT RPL30 ZNF281 WDR75 DDX56 PAPOLA H2BC21 RPL4 RPL22 RPLP0 RARS1 HEATR1 BCL7A RPS3A

Column: mmc2.xlsx-DNA_Repair_Genes-Gene
Genes (473): ZNF365 FIGN SUV39H1 HMGA1 RECQL HMGB1 EME2 TRIP13 CDCA5 RAD51C NSD2 FANCM SSRP1 EYA3 INTS3 FANCI TICRR GEN1 FMN2 ATRIP CDK9 APBB1 RAD52 AP5Z1 PIF1 REV1 MCM7 USP51 SMUG1 MCM2 HELB UBQLN4 MC1R RECQL4 RNF168 WDR70 GGN NSMCE1 SPIRE2 RAD21L1 POLQ CHEK2 PNKP ASCC2 NONO BCCIP FIGNL1 STUB1 PCNA POLK HELQ RPAIN DOT1L RUVBL1 ERCC2 MCM9 FANCF INO80 POLH CYREN DDB1 FZR1 XRCC6 XRN2 POLD3 SETX PAXX ASCC1 WRN SHLD1 RMI2 GTF2H5 BRIP1 UHRF1 SMARCAL1 EXO5 UBE2V1 FANCA ACTR2 SIRT6 NPM1 SMARCB1 RFC4 REXO4 APTX HROB ALKBH2 MUS81 USP1 MCM5 MEIOC MRNIP ERCC6L2 MCM6 TONSL TTC5 SHPRH EXO1 RAD23A NEIL1 SUPT16H RNF169 SFPQ CENPX DCLRE1C XRCC4 NHEJ1 EEPD1 NUDT16 SPIDR TOP2B UBR5 TRIM28 WAS RADX AP5S1 TEX15 FANCB TRIP12 ETAA1 MSH3 ACTR5 SMC5 FEN1 CEBPG STN1 UBE2D3 DDB2 PARG RAD9A TAOK1 SFR1 PMS1 BOD1L1 ANKLE1 POLD4 HMGA2 UBE2V2 CETN2 UBE2N EMSY CHEK1 CHAF1B SAMHD1 SPO11 HMGN1 ATM PARP9 BRCA2 ZMPSTE24 MCRS1 COMMD1 FAAP20 OGG1 PPP4C USP47 KLHL15 ADPRS EGFR ERCC5 FIGNL2 PRIMPOL ERCC8 DDX11 BABAM2 PARP2 CDC14B NABP2 NUCKS1 DNA2 PARP3 POT1 CETN1 FANCL CENPS MLH3 SMCHD1 NBN RNF138 SMC2 NUDT16L1 MSH5 POLI BRCA1 PMS2 RAD18 RECQL5 CHAF1A HDAC10 CNOT12 MORF4L2 RBBP8 MCMDC2 PRDM9 HSF1 XRCC1 SHLD3 SPIRE1 RPS3 DTL ERCC3 EYA2 UVSSA PRKDC KIN RAD51 WRNIP1 LIG4 MSH6 FANCG NPAS2 POLR2I ZBTB7A ERCC4 SMC6 NABP1 DDX1 NUDT1 GTF2H2 ACTR8 UCHL5 MRE11 FH RAD51B CUL4A PALB2 APEX1 UVRAG PARPBP KDM1A RNASEH2A MMS22L FBXO6 EID3 INO80C ZSWIM7 VCP MCM3 CDK2 POLB INIP LIG3 FOXM1 ZFYVE26 NEIL2 SIRT1 RFC5 POLE2 UIMC1 RAD51D XRCC5 MTA1 FBH1 UBE2W APLF TDG ENDOV HUS1B DMAP1 KAT5 CDKN2D RFC1 GINS2 POLL EYA4 TRRAP CBX8 RIF1 SPATA22 SPRTN BRCC3 SETD2 RUVBL2 POLA1 GTF2H1 RPA1 H2AC25 DCLRE1B APEX2 FAM168A RTEL1 FANCD2 MGME1 MORF4L1 PWWP3A POLG2 BIVM MNAT1 CHD1L PNP SMARCAD1 UBE2B DMC1 MUTYH OTUB1 PARP10 PDS5A HUWE1 TOPBP1 ABRAXAS1 SMC1A RFC3 EME1 CDC5L PRMT6 ALKBH3 EPC2 TDP2 CDC7 CUL4B RFWD3 MSH4 GTF2H4 RNF111 CLSPN H2AX UBE2A AXIN2 WRAP53 RBM17 GINS4 CDC45 UPF1 POLE SWI5 REV3L BARD1 PRPF19 ASCC3 SHLD2 ABL1 NEIL3 RRM2B TP53BP1 XAB2 ATR MMS19 RAD21 RPA3 KMT5B MCM4 XPC RBX1 KMT5C DCLRE1A ALKBH1 NOP53 INO80D DHX9 ARID2 NFRKB RAD50 RAD54L SYCP1 PAXIP1 RAD9B YY1 TWIST1 RNF8 SLF1 IER3 SIRT7 TFPT EYA1 HERC2 POLM KIF22 USP10 SWSAP1 CDK7 RMI1 SMC3 TIGAR SLF2 MLH1 USP28 BABAM1 FANCC KASH5 TIMELESS PARK7 CHRNA4 HINFP HDAC9 CHCHD4 TREX1 RAD54B USP3 FAAP100 KDM2A MPG FAAP24 ZRANB3 ERCC1 TAOK3 RPA2 RAD51AP1 MGMT PSME4 USP7 TREX2 POLD1 PARP1 ASF1A TP53 PCLAF WDHD1 SEM1 PTTG1 RFC2 SMG1 PPP4R2 INO80B NSMCE4A RAD1 REC8 WDR48 FAN1 TERF2IP SMC4 DEK MDC1 CGAS NTHL1 FGF10 ACTL6A USP45 MSH2 PSMD14 FTO EXD2 NSMCE2 TMEM161A NSMCE3 MAD2L2 PRKCG RAD23B MARF1 SLX4 XPA TDP1 LIG1 ZBTB1 RAD17 DTX3L UNG HUS1 XRCC2 ERCC6 UBE2T HSPA1A GTF2H3 TEX12 KDM4D AUNIP BACH1 MBD4 ATRX SLX1B POLD2 SYCP3 DNTT ESCO2 CINP XRCC3 CEP164 POLN BLM PDS5B PML MCM8 JMY NIPBL

Column: mmc2.xlsx-Random_Genes-Gene
Genes (313): FOXO3 FBXL15 CDC123 CCDC188 DENND1B SLC12A7 KRCC1 PDE7A MEX3A ADRA1A PDE3B KALRN DAZL CYP27C1 TMEM213 RABL3 FAT4 PPP1R3G KAT7 CLDN16 ZNF66 TRABD2B TMPRSS13 NAPG GALE CPLANE1 TCAP PTGFR STAT3 POLR2K NCR3LG1 DOK1 U2SURP PPP1R3E FMNL3 ST8SIA2 RBM20 EIF2AK4 PNRC2 ECM1 TRIO CIMAP3 SEMA4B ZNF548 PCED1A HAPLN1 GNAT3 HOATZ ZFP41 PFAS RBM4 BOP1 PTGIR TNS4 NOL12 CHRD PCDHA6 PQBP1 HTN3 DEFB119 TENT5D IL36RN MXD4 GPR33 CPSF3 ALDOB GAP43 FBXO17 EGFLAM OR7E24 PRB2 PIM1 ZNF669 RCN2 ENOX2 DPYSL3 WDR17 SSH1 OR2S2 RNF213 TMT1B CD151 ACTN3 ZNF701 SLC11A2 AKAIN1 RNF128 LDHAL6B PCGF1 MTG1 OGN RB1CC1 CYP1A1 ZFR2 STK11IP ANKRD2 MED19 CRYAA GNAS LARP6 IL5 NBPF12 UBASH3B AP4E1 TMEM255B VENTX TCF12 PTGDS SPECC1 MAN2C1 G6PD RASA4 RNASEH1 RPS6KC1 SNAPC4 PSMD8 DUSP21 SSPN TGM5 ADAMTS4 SPMIP1 OR6X1 ZNF697 PDE11A TBC1D8B VMA12 TVP23C NLGN4X GNG10 ANKRD35 GPBP1L1 MMP20 BIRC2 METTL25B HHIP IFNE ESCO1 DENND4C ZNF705B CBS RABGGTA IFNGR2 CIBAR1 NUDT3 SYNE3 HTR2C SPAG1 ITGB2 CDH19 ORC6 TMBIM1 PCYOX1L GRIN2C BCL2A1 DEFB126 TTC16 LDLRAD3 ARRDC2 MTREX HTR6 NOS1AP UQCRB ABCD3 NLRP3 SRP72 ZNF275 RWDD4 SRRM4 POU6F2 VN1R3 DGAT2 PFDN1 RABEP2 MSI1 NDUFC1 GKAP1 MMP1 SAMD9L HIGD1C SAR1B ZFAT PRKAA1 PJA1 MYRIP DUOXA1 TCIM POLR2C ZNF329 OLR1 IQCC ZNF37A CBR1 WIPF2 IL13RA1 ZNF33B PIWIL3 HPS5 CCKBR SLC24A5 C9orf153 OR52E6 AGAP6 SIAH3 KCTD10 SHF OR5D13 SCAP ABCA3 DKKL1 CCDC87 KCTD21 NLRP6 TNPO1 TXLNG OR5BS1 SLC6A8 ZMYM1 MAN2B2 GOLGA8N FAM81B TNP1 RNF144B GRHL3 SLC35E3 PKP2 TFAP2D DIP2C SELP GFOD2 AHNAK2 CDC42SE2 ZNF280D CNOT9 MAPDA MAPK8 OTP DNTTIP2 FIG4 WDR76 CCHCR1 WNK1 FAIM YOD1 AANAT PSG2 JRK PCDHA2 ZNF432 GPKOW DYTN SLC30A5 KLRD1 OR10W1 RNF185 ATMIN MIS18BP1 ASB14 CSPG4 ISY1 HECTD3 PSMA4 EVX1 LAT PRAMEF13 ANKS6 MIB1 KBTBD2 EDRF1 CCER1 C1QTNF8 ADGRF1 MACROD1 MAP1LC3B2 NPHP3 POLR3D SLC25A28 FKBP1C TMEM68 PCMTD2 C10orf88 UBE2J1 UBE2R2 ICAM2 ELP4 TCL1A SLC37A3 SLC52A2 FHDC1 HOXA10 LRP2 COA6 BACE2 PMCH TMPRSS3 BCL2L12 BEAN1 MRPS5 SDK1 ECH1 HCST ARHGEF17 RABIF MTLN SULT1A2 TOPAZ1 APOF SPACA3 GKN1 IFNW1 SP8 ABCG1 BTNL8 KLK8

Column: mmc2.xlsx-ACC-Net_Genes-Gene
Genes (235): MCMBP CENPE RIOK1 AGPS SRSF7 CCNA2 IQGAP3 DDX18 FANCC PSMC3IP TICRR PCLAF PHF5A TACC3 BARD1 E2F2 HJURP NVL STIL ACTR2 PGD CSE1L CAPRIN1 CCNB2 SET ANP32B CDC7 KIF15 ESCO2 TK1 TIMCC MASTL PRR11 PIF1 CASP7 HMGN2 CHAF1B AURKA CEP55 PBK KIF2C DTL DNMT1 CDC20 KNL1 HELLS DEK UBE2C DDX50 EXO1 CDCA5 NUCLEOLIN CDCA3 MXD1 CDK2 PLK1 MELK INTS7 KNSTRN MCM3 DHX9 LMNB1 OIP5 GMNN KIF18A SERBP1 FBXO5 LMNB2 STMN1 CDKN3 TEDC1 DCLRE1B FAM111B MCM10 FIRRM BIRC5 BRCA2 CENPA NCAPH SGO2 CHEK1 TYMS XRCC5 YWHAQ CCNB1 CDCA8 ORC1 KIF11 ESPL1 KIF14 SUV39H2 CDC45 SMC2 FOXM1 RFC2 CLSPN PSRC1 ANLN DR1 BLM SPC25 SGO1 UHRF1 UBE2S SASS6 TAF1B YBX1 NEK2 CENPI TUBB TOP2A CENPO WDR62 SPAG5 RRM2 GNAI3 DDX21 CCDC138 MCM4 PPM1G CKS1B GTSE1 KIF20A RIF1 SSRP1 PTTG1 CDT1 ASPM PARPBP DEPDC1 LIN9 MKI67 MCM6 BUB1 SPC24 AURKB BCL2L12 AFMID MSH2 RCC2 CENPN NCAPG2 EXOSC10 ARHGAP11A PHF19 UBE2T HASPIN MYBL2 EZH2 NDC1 KIF4A HAT1 RUMY2 ISG20L2 CDC25C TMEM184B SHCBP1 DTYMK POLQ KIF23 ERCC6L CENPF B4GALT2 ZWINT NDE1 PCGF6 PTBP3 TROAP POLD1 CENPM ASF1B CENPL RACGAP1 MCM2 TPX2 FANCI SKA3 MCM7 CEP85 NOC2L ZNF695 SACK1D ATAD3A USP1 KIF20B CDK1 E2F8 CDCA2 NOLC1 KPNA2 FEN1 ECT2 RUMY4 TCF19 CKAP2L DDIAS PRC1 NOP58 DNA2 CENPU NDC80 EME1 RAD51 RAD54L HNRNPM RAD51AP1 NCAPD3 HNRNPR DHFR PLK4 CAD FANCE CDCA7 NUP188 FANCG PKMYT1 JPT2 DIAPH3 NUF2 ZWILCH DLGAP5 BUB1B SAE1 KIF18B RRM1 ILF2 NCAPG AUNIP NCAPD2 MCM5 ARL6IP6 PRPF40A POLD3 CIP2A CHAF1A
